Paper: PMC7681066
Gene lists read by software from the paper's tables and supplementary files (Rummagene). Names were converted to human gene symbols, whatever the organism studied; row order is not kept.

Column: ACEL-19-e13253.nxml--Gene
Caption: scores |Z|>2 (either activated or inhibited) of the longevity‐associated proteins are shown in Table **4**  Regulatory pathways for longevity‐associated proteins. Tier 1 proteins associated with longevity appear in boldface, tier 2 proteins appear with neither boldface nor parentheses, and proteins that we did not find significant for longevity but that were linked to the upstream regulators in the IPA knowledge base appear in parentheses. UniProt names and identifiers corresponding to the gene names appearing in the table can be found in Supplemental Table S1Alpha cateninAPOELRP1AIREPRKCESOX9NOS2CrebCSF1IL10CHUKGLI1VegfF3CXCL12STATHNF4ACCL2IL1BSREBF1CTNNB1IL1CEBPDLDLANGPT2MYD88CEBPAEGFPRDM1IL5cytokineIL17AIL1AIL6ADCYAP1
Genes (21): ALCAM, C7, C9, CD163, CD5L, CFD, CRP, CSF1R, CST3, F2, FCGBP, FCGR3A, GPLD1, HPR, LGALS3BP, MCAM, MMP2, NRP1, PTGDS, S100A9, VWF

Column: ACEL-19-e13253.nxml--Unnamed_0
Genes (29): ADCYAP1, AIRE, ANGPT2, APOE, CCL2, CEBPA, CEBPD, CHUK, CSF1, CTNNB1, CXCL12, EGF, F3, GLI1, HNF4A, IL10, IL17A, IL1A, IL1B, IL5, IL6, LRP1, MYD88, NOS2, PRDM1, PRKCE, SOAT1, SOX9, SREBF1
